Source: Rummagene, which extracts columns of genes from supplementary tables. Genes are given as human symbols even where the study used another organism, and not in the table's order.

Genes (6): BSG CCL2 CXCL8 DKK1 IL17A VEGFA
Column: pone.0139135.s002.xlsx-Mediator_Ligand_SNPs-Fibroblast_Derived_Mediator
Caption: identified 13 soluble paracrine mediators unique to dermal fibroblast-conditioned medium compared to control medium (**S2 Table**)  SNP analysis was performed in the melanocytes to determine whether they had mutations in receptors or ligands for proteins identified in the proteome profiler analysis.This table summarizes the SNPs that are included in Illumina Bead Chip.(XLSX)  Click here for additional data file

Genes (20): BSG C1QA C1QB C1QC CCR2 CCR4 CXCR2 FGF2 FLT1 IGF1 IGF2 IGFALS IL17RA KDR KREMEN1 KREMEN2 LRP5 LRP6 PLAT PLAU
Column: pone.0139135.s002.xlsx-Mediator_Ligand_SNPs-Receptor_Ligand_of_Interest

Paper: PMC4587942
